Paper: PMC11460725
Gene lists read by software from the paper's tables and supplementary files (Rummagene). Names were converted to human gene symbols, whatever the organism studied; row order is not kept.

Column: jo4c01648_si_001.pdf-5-Atom_3
Genes (5): C12orf57, C2, C7, PLAC8, SUPT20H

Column: jo4c01648_si_001.pdf-10-Atom
Genes (7): BBS9, C2, C3, C4A, C5, C6, MIEN1

Column: jo4c01648_si_001.pdf-10-Atom_1
Genes (8): C12orf57, C2, C3, C4A, C5, C6, C7, C9

Column: jo4c01648_si_001.pdf-10-Atom_2
Genes (7): BBS9, C12orf57, C2, C5, C6, C7, C9
